Paper: PMC6896185
Gene lists read by software from the paper's tables and supplementary files (Rummagene). Names were converted to human gene symbols, whatever the organism studied; row order is not kept.

Column: genes-10-00876.nxml--Unnamed_8
Caption: these top 50 “epithelial” grh/Grhl-regulated genes may also be de-regulated in Grhl-influenced cancerous cells (**Table 6**)  The top 50 most differentially regulated genes in cancer cell lines following modulation of grh/Grhl functionALOX15CCDC88AFAT4EPCAMIL36RNAHSGKrt7SeleAIM1CD24ALOXE3SOD1ITGB6SERPINE1NOX5ALBEpcamPtgesKRT19TYMSALOX12P2CatFGF2CRISP3SYN3Cldn4Otop1SLC1A6NQO1TMPRSS13ATOH8Cldn7XdhNCF2 (p67-PHOX)GLUD1ITGA2SMARCA1ALDH3B2BRSK1Lamc2Olfr1372-ps1SOD2ITGB8CDH2A2ML1TMEM45ATmem54Dnahc6CDH1GALNT3
Genes (43): CLDN6, CEMIP, CA6, CA2, SFN, UNC93A, TSLP, CDH1, IL17RE, AOX1, CLDN4, GRHL2, ALDH1A3, SLPI, CLDN1, RBBP8NL, CYP2B6, FABP5, FMO2, RAB25, SNX31, OCLN, TMPRSS2, SLC6A19, TMEM54, KRT6B, EVPL, PRSS8, GSTA1, KLK6, IL33, SMPDL3B, RAB15, RPTN, PPL, TMPRSS13, CLDN23, LAD1, MACC1, SOD3, PAX8, PROM2, AP1M2

Column: genes-10-00876.nxml--Gene
Genes (35): ALB, ALOX15, ATOH8, CCDC88A, CD24, SLC1A6, AHSG, GLUD1, FAT4, DNAH6, BRSK1, IL36RN, SYN3, ITGB8, KRT19, CRISP3, ITGA2, NOX5, NQO1, TYMS, CDH2, FGF2, ALOXE3, TMEM45A, ALDH3B2, SMARCA1, A2ML1, EPCAM, GALNT3, SERPINE1, ITGB6, SOD1, SOD2, TMPRSS13, CDH1
